Gene lists read by software from the paper's tables and supplementary files (Rummagene). Names were converted to human gene symbols, whatever the organism studied; row order is not kept.

Genes (34): APEX1 ASIP CCNA1 CCND1 CCND2 CCND3 CCNE1 CDK2 CDK4 CDK6 CDKN1A CDKN1B CDKN2A CDKN2B CDKN2C DCT DRD2 EDNRB EGFR ERCC1 ERCC2 ERCC4 ERCC5 ING1 ING2 MGMT OCA2 PPARD SLC24A2 SLC24A5 TYRP1 XPC XRCC1 XRCC3
Column: NIHMS509091-supplement-supplement_1.pdf-0-Unnamed_1
Caption: XRCC3, XRCC1, APEX1, ERCC2, XPC, ERCC5, MGMT, VDR, and melanocyte proliferation [BRAF, MITF, KITLG], **Supplementary Table 1**

Genes (6): APEX1 CCND3 CDK6 CDKN1B EGFR XRCC1
Column: nihms509091.pdf-2-Unnamed_0

Paper: PMC3873368
